Paper: PMC10578887
Gene lists read by software from the paper's tables and supplementary files (Rummagene). Names were converted to human gene symbols, whatever the organism studied; row order is not kept.

Column: ACN3-10-1802.nxml--A
Caption: the eight trichotomy groups. The statistical differences between the groups are discussed in Table **5**  We test the significance of nine hypothesis based on the distribution of the six variables (Fig. 4) across the eight biological groups. (A) Gives the different combination of groups being compared based on the eight biological groups. (B) Gives the nine hypotheses being tested based on the Figure 4 biomarkers. (C) Gives the multiple‐comparison corrected p‐values for testing each hypothesisGroup 1G1G2G3G4G5G6G7G8G9
Genes (6): C6orf47 CLIC1 BAG6 GPANK1 MSH5 PRB3
